Gene lists read by software from the paper's tables and supplementary files (Rummagene). Names were converted to human gene symbols, whatever the organism studied; row order is not kept.

Genes (290): CYP4B1 ABCB5 CYP2R1 ALDH1A1 UGT2B10 CYP11B2 GSTM4 SLC22A6 CYP24A1 PPARA DHRS3 MPO SULT1B1 CYP2A7 CYP7B1 DPEP1 ABCC12 DHRS4L2 SULT2B1 AHR PNMT DHRS7B CYP2J2 SLCO1B3 GPX6 CHST6 GPX3 ABCA1 ALDH3A1 PDE3B SLC22A2 GSTA1 UGT2B4 GSTM5 CYP2C18 SLC7A8 UGT2B15 SLC22A16 GSR CYP2C9 FMO3 UGT1A9 CYP4A11 CYP21A2 SLC22A10 CHST8 DDO SLCO2A1 AOX1 UGT1A6 GSTP1 CHST3 ALDH5A1 ADH7 ABCB6 CYP27A1 CYP4F11 ABCC1 SULF1 CYP26A1 MAT1A DHRS12 PPARG ARSA GPX4 CAT CYP2D6 ADH5 SLCO6A1 ABCC11 SOD2 SLC22A5 SLC29A2 HNMT GPX5 ABCG2 SLC22A8 PON2 SLC22A11 ADH6 SLC15A2 ABCB11 SLC5A6 CYP1A2 DHRS7 CYP39A1 SULT1A3 ABCC8 UGT1A3 GSTA3 CYP3A4 CHST5 UGT1A4 GSTZ1 UGT1A8 CYP4F2 CHST2 ABCB4 METAP1 UGT2B7 ABCC6 DHRS9 SULT1A1 CYP2C8 UGT2B11 SOD1 DHRS4 CYP2E1 CYP8B1 CYP3A7 GPX7 CYP17A1 CFTR ALDH1A2 CYP4Z1 SLC2A4 SERPINA7 CHST10 CHST9 SLC7A5 CHST11 ALDH7A1 SLCO5A1 SLC22A9 SOD3 SLC29A1 EPHX2 ALDH3B2 SLCO1B1 SLCO4C1 NAT1 KCNJ11 NNMT SLCO1C1 ABCB7 ALDH1B1 CYP27B1 SLCO1A2 UGT2B17 SLC28A1 HSD11B1 CYP11B1 ABCB1 HSD17B11 SLC22A3 CYP2F1 GSTO2 SLC27A1 CYP20A1 GSTT1 CYP2D7 ALDH3B1 ABCC3 ADH1C TAP2 SLCO2B1 SLC10A2 GSTT2 FMO2 SULT1C2 SLC22A4 CES2 NR1I2 ALDH1A3 ABCB8 GSTA2 CYP1A1 SLC22A7 GSTK1 NAT2 DHRS1 ABCA4 SLC13A2 GSTM3 UGT1A7 RXRA SLC28A3 ABCC4 UGT1A10 CYP4F3 XDH UGT2B28 CYP11A1 MGST2 CYP3A5 ADH1B SULT2A1 GSTO1 CBR1 GPX1 UGT2A1 HAGH GSTM2 ATP7B DHRSX SLCO3A1 DHRS2 SLC13A1 SLC2A5 TAP1 PLGLB1 CES1 SLC6A6 NOS2 ADH4 NOS1 CHST1 SULT1E1 DPYD GSTM1 CYP2A6 MGST1 ALDH9A1 SULT1A2 GSTA4 FMO5 SLC22A14 NR1I3 CYP51A1 SULT4A1 CBR3 CYP2S1 HNF4A SLC22A15 EPHX1 ABCC2 SLC28A2 SLC7A7 FMO1 DHRS7C SLC15A1 ALDH2 CHST12 PPARD CYP4F8 SLC67A1 UGT1A1 CYP2B6 GPX2 CYP26C1 CYP4F12 PON1 DHRS13 SLC22A12 HSD17B14 TPMT GSTCD CDA CYP7A1 MGST3 SLC16A1 NOS3 UGT1A5 CYB5R3 ABCC5 CYP1B1 ALDH3A2 SLC22A17 ALDH8A1 CYP3A43 ADH1A CYP2C19 CYP46A1 IAPP ABCG1 SLC10A1 CHST13 CYP19A1 GSS PON3 SLC22A13 CYP2A13 CHST4 ALDH6A1 ABCC9 SLC22A1 FMO4 ATP7A ABCC10 SLCO4A1 UGT8 POR SLC13A3 ARNT ALDH4A1 PDE3A SLC19A1 CHST7 GSTA5 ADHFE1
Column: Table_1.xlsx-Sheet1-Unnamed_1
Caption: core genes and 266 extended genes (8, 9). Their full names are shown in **Table S1**  Click here for additional data file

Paper: PMC9304892
